Paper: PMC11903526
Source: Rummagene, which extracts columns of genes from supplementary tables. Genes are given as human symbols even where the study used another organism, and not in the table's order.

Column: 438_2025_Article_2237.nxml-Table_1-Gene
Genes (40): AADAC, ADGRF1, AQP6, ATP6V0A4, CA10, CLCNKB, CLDN8, CWH43, FXYD4, HAO1, HSD11B2, ITIH1, KLK2, KRT6B, MAGEA3, MAGEC2, MAGEC3, MAL, MMP13, MUC17, NUPR2, PAGE2, PCP4, PI3, PROX1, RAB25, REG1B, SBSN, SCNN1A, SIX4, SLC38A3, SLC4A1, SLC9A4, SLN, SSX1, TEX19, TFCP2L1, TMEM213, UMOD, VAT1L
